Paper: PMC9853526
Gene lists read by software from the paper's tables and supplementary files (Rummagene). Names were converted to human gene symbols, whatever the organism studied; row order is not kept.

Column: fnana-16-1043924.nxml--Protein
Caption: were blocked with 3% BSA (Beyotime, Shanghai, China), and then immunostained with primary antibody (**Table 1**)  Primary antibodies used in this workPOMGNT1β-actinMAP2S100BGFAPMBPIba-1VGLUT1GAD65GM130CalnexinTOM20
Genes (9): GAD2, GFAP, GOLGA2, MAP2, MBP, POMGNT1, S100B, SLC17A7, TOMM20
